Source: Rummagene, which extracts columns of genes from supplementary tables. Genes are given as human symbols even where the study used another organism, and not in the table's order.

Genes (10): PPIA IL10 H3-3A CCL4 TLR2 TNF FOS IL6 IL1B PIK3IP1
Column: srep13629-s2.xls-Worksheet_1-Gene_Symbol
Caption: Supplementary Data S1

Genes (8): IL10 TNF IL1B CCL4 PIK3IP1 FOS TLR2 IL6
Column: srep13629-s2.xls-Worksheet_2-Technical_validation_using_same_RNA_samples_in_RT-qPCR_and_in_RNA-seq; srep13629-s2.xls-Worksheet_3-Biological_validation_using_different_RNA_samples_between_RT-qPCR_and_RNA-seq
Caption: Supplementary Data S1

Genes (378): MORC3 RPA3 ITPK1 WDR86 ZNF623 FNDC1 FRY HEPACAM2 KCNK13 ZBTB18 UNC13B HMG20B GAS1 EMB ZFAND2A MCAM MKKS SLC35C1 GGH ANKRD55 CBFB IFNAR1 BICRA GNE ATG16L2 CD274 DPF3 TRIM26 IFIT3 WSCD2 CEP250 FANCL RPS4X ORC1 ZNF703 CAMKK2 ERCC6 RFXAP MSC ERC1 EPS15 ARF6 ERI1 MFSD6 SEL1L SLC27A4 RIN3 EDIL3 CACNB2 CIT ISOC2 PLD2 CNTLN ZNF74 HEBP1 ABCA2 PWWP2B FHAD1 YY1AP1 TRIM52 ADPRH UGGT2 EEFSEC GALNT10 TXNDC9 CD58 SRP9 IFT81 RHOBTB3 CREM FGGY CRKL ANP32A IER5 AVL9 YWHAZ RBMX2 SLC44A1 ANKRD13C API5 RAP1A SBNO2 PLCL1 LEF1 NSF DYNC1I1 RHOA CIB2 ZBED1 NSG2 PRKAR1A NCR3 PDE5A TMSB4Y GPR160 DLGAP4 RPRD1A KLHL7 RGS2 PCNT PLEKHG1 IL1R1 EIF1 SMUG1 STAU1 MAP2K6 EDARADD PAPPA LDB1 CYCS KDM2A PCLAF TRPA1 CCDC90B MYH15 RERE SPATA13 SEC22C CPLANE2 VPS37C FBXO31 IL33 H3-3A SPINT2 UBL5 EEPD1 NXN INPP1 AMPD3 TSNARE1 YIPF6 PARD3 MAX MIA2 CLPB CENPH SMCO4 BANP RFX2 PRELID2 PCSK1 PSD3 IL7 KDM7A GARIN1B RAB20 PAPOLA THAP9 CD244 PDCD1LG2 WWOX SP140L UVSSA GLDN RAB27A BCL2L15 IFNB1 OXNAD1 ARHGAP19 RFFL VEGFC MLLT10 MRPS9 FLOT2 SOCS6 TUSC1 RPL26 RFX3 SLMAP TRIM27 RAB3B MAP2K5 PFN1 IL10 SIK1 SERPINC1 FLVCR1 RNF24 XK VKORC1L1 RP9 LTBP2 SIAH2 LTF ATP8B1 TARBP1 CDKAL1 ENTPD1 DUSP10 HMGB1 ITGA2 RCBTB1 UBB ABL1 LRP11 RPL6 PDE6A CCBE1 DENND1B ICAM2 BAZ2B MAGT1 TIGAR CASD1 TMSB4X CD276 PHETA1 PRUNE2 ZNF565 TXLNA DIP2A NME1 USP35 SOCS3 TSG101 ANAPC7 ZNF45 SPRED2 ULBP3 GAN PAAF1 TWF1 TBC1D31 MCCC2 CX3CL1 SLC30A4 TRPV1 SPIRE2 CDPF1 MYO5C VIL1 TP53I11 SREK1 TINF2 PPIC PLXNA3 POGLUT3 RPS26 RAB26 PSTK CHN2 RMDN2 ZC3H12D INSL6 DUSP26 RAB33B CEP70 CMIP ZNF585B CDR2L FBXL4 ZC2HC1C PLEK SNX13 SECISBP2L MLLT3 MFN1 FMOD SLC41A1 POU2F2 LSM4 COX6C MRPL33 PRKCQ MYPOP ANKRD42 TTC28 ANKRD33B ACP3 RGSL1 ERO1B SCIN MAP1LC3B HAX1 COX20 ITGB6 UPF3A RTL8C ARHGAP25 SNTB2 DENND11 MAGI3 PATZ1 RPS23 CEP164 FAM43A CUBN LCMT2 LHFPL4 SDK1 FABP7 AGMO MBP HELZ SMN1 SETD4 C1D DGKB SERPINF1 MAPT SRGAP2 ASZ1 IFT54 TUBB ZNF608 PRR15 CFAP418 MED27 RBPMS2 BARD1 AGBL5 LRRFIP1 GNG5B RPS6KA5 STX11 MRPS25 ABI2 SLC9B2 GLDC SHISAL1 KLF3 LRFN1 DYNLL1 GNA12 MAT2B STXBP5L GIMAP8 MTMR6 SLC24A1 ARCN1 GABPB2 ISCU GABBR2 RSPH3 SPDYA USP9X CDH17 MAN1C1 MTMR12 OTUD6B ZBTB7A NUF2 ADAMTS17 ZFYVE1 SEC22A RBM4B FLYWCH2 SNRPG GADD45G COX7C GRAP2 CLN8 KCNB1 TRDMT1 COL5A1 CACNG4 KLHL27 PIK3CB ZRANB3 CACNA1A CLEC4E NEXN ALPK2 TDRD3 TTC32 LARP1B CIMIP5 PDE7B MR1 ALKBH8 ZFYVE9 RIMS1 SUSD6 VAV1 MIOS IGF1R CKAP4 PELO
Column: srep13629-s4.xls-Worksheet_2-external_gene_id
Caption: Supplementary Data S3

Genes (96): OPHN1 GLIS3 ZBED11 NDUFB4 SNX21 CLMB ATG5 ZCCHC2 GCNA SOWAHC TMEM154 S100A6 TOMM7 ARF3 KNL1 FAM133B TMEM123 ZBTB35 LILRA5 TIGD1 MDC1 MAST4 SELENOH UBE2G2 SAMD1 SPATA33 DGCR6 RNLS C6orf52 ARK2N CTDP1 MGMT ZBED4 L1TD1 CASP1 FBXL17 SMS KRABD2 EVA1A C1orf162 RC3H1 INCENP ZNF250 GPX4 CLEC2B ERVV-2 PMAIP1 CAMTA1 ZBTB45 CYB5R5 GFOD1 FMN1 AP3S1 ATG2A FAM110C ARB2A SS18L2 UST PRKAG2 GTPBP6 LST1 RAB5A ZNF26 NCR3LG1 SELENOF ERMAP CRACDL KIAA1328 VPS13B ZNF660 IL3RA UBE2E1 BLTP1 YIPF1 KIAA1586 GIMAP6 KLF13 ATXN3 SUN1 ERVW-1 RNF150 VAMP7 FAXDC2 NUS1 CDK14 KLF2 LRMDA WDR35 C5orf58 C19orf18 COA4 C1orf53 GVQW3 RPS29 ARGLU1 IL13RA1
Column: srep13629-s4.xls-Worksheet_3-Hsapiens_ensembl_gene_id
Caption: Supplementary Data S3

Genes (98): GIMAP6 AP3S1 MAST4 FAM110C ATG5 SMS FAXDC2 ARGLU1 NDUFB4 SAMD1 GLIS3 MGMT SNX21 TMEM154 YIPF1 ERVW-1 KIAA1328 UST MDC1 GFOD1 RAB5A PMAIP1 VARS1 KLF2 VPS13B C6orf52 ZCCHC2 GPX4 CYB5R5 UBE2G2 KLF13 BLTP1 GTPBP6 RNF150 NUS1 TOMM7 C1orf53 ZBED4 KIAA1586 ZNF26 CLMB RC3H1 C19orf18 TIGD1 SELENOH EVA1A JRK UBE2E1 CAMTA1 NCR3LG1 LST1 COA4 S100A6 GPSM3 RPS29 FMN1 SPATA33 TMEM123 CASP1 OPHN1 IL13RA1 L1TD1 CLEC2B CDK14 ZNF660 C5orf58 ARB2A ATXN3 FAM133B VAMP7 ZBTB35 ERMAP SUN1 LRMDA C1orf162 ZBTB45 IL3RA CCL23 RNLS KRABD2 LILRA5 INCENP PRKAG2 DGCR6 SS18L2 ARF3 CRACDL KNL1 ARK2N GCNA FBXL17 ZNF250 CTDP1 ZBED11 ATG2A ERVV-2 WDR35 SOWAHC
Column: srep13629-s4.xls-Worksheet_3-external_gene_id
Caption: Supplementary Data S3

Paper: PMC4642568
